Gene lists read by software from the paper's tables and supplementary files (Rummagene). Names were converted to human gene symbols, whatever the organism studied; row order is not kept.

Genes (97): ADAR, B2M, BATF2, BST2, C1S, CASP1, CASP8, CCRL2, CD47, CD74, CMPK2, CMTR1, CNP, CSF1, CXCL10, CXCL11, DDX60, DHX58, EIF2AK2, ELF1, EPSTI1, GBP2, GBP4, GMPR, HELZ2, HERC6, HLA-C, IFI27, IFI30, IFI35, IFI44, IFI44L, IFIH1, IFIT2, IFIT3, IFITM1, IFITM2, IFITM3, IL15, IL4R, IL7, IRF1, IRF2, IRF7, IRF9, ISG15, ISG20, LAMP3, LAP3, LGALS3BP, LPAR6, LY6E, MOV10, MVB12A, MX1, NCOA7, NMI, NUB1, OAS1, OASL, OGFR, PARP12, PARP14, PARP9, PLSCR1, PNPT1, PROCR, PSMA3, PSMB8, PSMB9, PSME1, PSME2, RIPK2, RNF31, RSAD2, RTP4, SAMD9, SAMD9L, SELL, SLC25A28, SP110, STAT2, TAP1, TDRD7, TENT5A, TMEM140, TRAFD1, TRIM14, TRIM21, TRIM25, TRIM26, TRIM5, TXNIP, UBA7, UBE2L6, USP18, WARS1
Column: mmc2.xlsx-1J-Gene_Sets-HALLMARK_INTERFERON_ALPHA_RESPONSE
Caption: severityMax were defined as the most severe disease level within 28 days of enrollment (**Table S1**)  Table S1. Clinical metadata, quality control, genomic parameters, CIBERSORTx, and COVID-19-positive versus -negative comparisons, related to Figures 1 and S1

Genes (200): ADAR, APOL6, ARID5B, ARL4A, AUTS2, B2M, BANK1, BATF2, BPGM, BST2, BTG1, C1R, C1S, CASP1, CASP3, CASP4, CASP7, CASP8, CCL2, CCL5, CCL7, CD274, CD38, CD40, CD69, CD74, CD86, CDKN1A, CFB, CFH, CIITA, CMKLR1, CMPK2, CMTR1, CSF2RB, CXCL10, CXCL11, CXCL9, DDX60, DHX58, EIF2AK2, EIF4E3, EPSTI1, FAS, FCGR1A, FGL2, FPR1, GBP4, GBP6, GCH1, GPR18, GZMA, HELZ2, HERC6, HIF1A, HLA-A, HLA-B, HLA-DMA, HLA-DQA1, HLA-DRB1, HLA-G, ICAM1, IDO1, IFI27, IFI30, IFI35, IFI44, IFI44L, IFIH1, IFIT1, IFIT2, IFIT3, IFITM2, IFITM3, IFNAR2, IL10RA, IL15, IL15RA, IL18BP, IL2RB, IL4R, IL6, IL7, IRF1, IRF2, IRF4, IRF5, IRF7, IRF8, IRF9, ISG15, ISG20, ISOC1, ITGB7, JAK2, KLRK1, LAP3, LATS2, LCP2, LGALS3BP, LY6E, LYSMD2, MARCHF1, MT2A, MTHFD2, MVP, MX1, MX2, MYD88, NAMPT, NCOA3, NFKB1, NFKBIA, NLRC5, NMI, NOD1, NUP93, OAS2, OAS3, OASL, OGFR, P2RY14, PARP12, PARP14, PDE4B, PELI1, PFKP, PIM1, PLA2G4A, PLSCR1, PML, PNP, PNPT1, PSMA2, PSMA3, PSMB10, PSMB2, PSMB8, PSMB9, PSME1, PSME2, PTGS2, PTPN1, PTPN2, PTPN6, RAPGEF6, RBCK1, RIGI, RIPK1, RIPK2, RNF213, RNF31, RSAD2, RTP4, SAMD9L, SAMHD1, SECTM1, SELP, SERPING1, SLAMF7, SLC25A28, SOCS1, SOCS3, SOD2, SP110, SPPL2A, SRI, SSPN, ST3GAL5, ST8SIA4, STAT1, STAT2, STAT3, STAT4, TAP1, TAPBP, TDRD7, TMT1B, TNFAIP2, TNFAIP3, TNFAIP6, TNFSF10, TOR1B, TRAFD1, TRIM14, TRIM21, TRIM25, TRIM26, TXNIP, UBE2L6, UPP1, USP18, VAMP5, VAMP8, VCAM1, WARS1, XAF1, XCL1, ZBP1, ZNFX1
Column: mmc2.xlsx-1J-Gene_Sets-HALLMARK_INTERFERON_GAMMA_RESPONSE

Genes (200): ABCA1, ACKR3, AREG, ATF3, ATP2B1, B4GALT1, B4GALT5, BCL2A1, BCL3, BCL6, BHLHE40, BIRC2, BIRC3, BMP2, BTG1, BTG2, BTG3, CCL2, CCL20, CCL4, CCL5, CCN1, CCND1, CCNL1, CCRL2, CD44, CD69, CD80, CD83, CDKN1A, CEBPB, CEBPD, CFLAR, CLCF1, CSF1, CSF2, CXCL1, CXCL10, CXCL11, CXCL2, CXCL3, CXCL6, DENND5A, DNAJB4, DRAM1, DUSP1, DUSP2, DUSP4, DUSP5, EDN1, EFNA1, EGR1, EGR2, EGR3, EHD1, EIF1, ETS2, F2RL1, F3, FJX1, FOS, FOSB, FOSL1, FOSL2, FUT4, G0S2, GADD45A, GADD45B, GCH1, GEM, GFPT2, GPR183, HBEGF, HES1, ICAM1, ICOSLG, ID2, IER2, IER3, IER5, IFIH1, IFIT2, IFNGR2, IL12B, IL15RA, IL18, IL1A, IL1B, IL23A, IL6, IL6ST, IL7R, INHBA, IRF1, IRS2, JAG1, JUN, JUNB, KDM6B, KLF10, KLF2, KLF4, KLF6, KLF9, KYNU, LAMB3, LDLR, LIF, LITAF, MAFF, MAP2K3, MAP3K8, MARCKS, MCL1, MSC, MXD1, MYC, NAMPT, NFAT5, NFE2L2, NFIL3, NFKB1, NFKB2, NFKBIA, NFKBIE, NINJ1, NR4A1, NR4A2, NR4A3, OLR1, PANX1, PDE4B, PDLIM5, PER1, PFKFB3, PHLDA1, PHLDA2, PLAU, PLAUR, PLEK, PLK2, PLPP3, PMEPA1, PNRC1, PPP1R15A, PTGER4, PTGS2, PTPRE, PTX3, RCAN1, REL, RELA, RELB, RHOB, RIGI, RIPK2, RNF19B, SAT1, SDC4, SERPINB2, SERPINB8, SERPINE1, SGK1, SIK1, SLC16A6, SLC2A3, SLC2A6, SMAD3, SNN, SOCS3, SOD2, SPHK1, SPSB1, SQSTM1, STAT5A, TANK, TAP1, TGIF1, TIPARP, TLR2, TNC, TNF, TNFAIP2, TNFAIP3, TNFAIP6, TNFAIP8, TNFRSF9, TNFSF9, TNIP1, TNIP2, TRAF1, TRIB1, TRIP10, TSC22D1, TUBB2A, VEGFA, YRDC, ZBTB10, ZC3H12A, ZFP36
Column: mmc2.xlsx-1J-Gene_Sets-HALLMARK_TNFA_SIGNALING_VIA_NFKB

Genes (7): CXCL8, ELANE, GSDMD, MPO, PADI4, TLR3, TNF
Column: mmc2.xlsx-1J-Gene_Sets-NETosis

Genes (28): AGER, C3, C5, C5AR1, CCL5, CD33, CEACAM8, CFB, CFH, CFP, CR1, CTSG, DNASE1, ELANE, F2, FGB, H4C1, HMGB1, ITGAM, ITGB2, MPO, PF4, PLG, TF, TFPI, TLR2, TLR4, VWF
Column: mmc2.xlsx-1J-Gene_Sets-NETosis_Mukhopadhyay

Genes (479): A1BG, ABCA13, ACAA1, ACLY, ACP3, ACTR10, ACTR1B, ACTR2, ADA2, ADAM10, ADAM8, ADGRE3, ADGRE5, ADGRG3, AGA, AGL, AGPAT2, AHSG, ALAD, ALDH3B1, ALDOA, ALDOC, ALOX5, AMPD3, ANO6, ANPEP, ANXA2, AOC1, AP1M1, AP2A2, APAF1, APEH, APRT, ARG1, ARHGAP45, ARHGAP9, ARL8A, ARMC8, ARPC5, ARSA, ARSB, ASAH1, ATAD3B, ATG7, ATP11A, ATP11B, ATP6AP2, ATP6V0A1, ATP6V0C, ATP6V1D, ATP8A1, ATP8B4, AZU1, B2M, B4GALT1, BIN2, BPI, BRI3, BST1, BST2, C1orf35, C3, C3AR1, C5AR1, C6orf120, CAB39, CALML5, CAMP, CAND1, CANT1, CAP1, CAPN1, CAT, CCT2, CCT8, CD14, CD177, CD300A, CD33, CD36, CD44, CD47, CD53, CD55, CD58, CD59, CD63, CD68, CD93, CDA, CDC50A, CDK13, CEACAM1, CEACAM3, CEACAM6, CEACAM8, CEP290, CFD, CFP, CHI3L1, CHIT1, CHRNB4, CKAP4, CLEC12A, CLEC4C, CLEC4D, CLEC5A, CMTM6, CNN2, COMMD3, COMMD9, COPB1, COTL1, CPNE1, CPNE3, CPPED1, CR1, CRACR2A, CREG1, CRISP3, CRISPLD2, CSNK2B, CST3, CSTB, CTSA, CTSB, CTSC, CTSD, CTSG, CTSH, CTSS, CTSZ, CXCL1, CXCR1, CXCR2, CYB5R3, CYBA, CYBB, CYFIP1, CYSTM1, DBNL, DDOST, DDX3X, DEFA1, DEFA1B, DEFA4, DEGS1, DERA, DGAT1, DIAPH1, DNAJC13, DNAJC3, DNAJC5, DNASE1L1, DOCK2, DOK3, DPP7, DSC1, DSG1, DSN1, DSP, DYNC1H1, DYNC1LI1, DYNLL1, DYNLT1, EEF1A1, EEF2, ELANE, ENPP4, EPX, ERP44, FABP5, FAF2, FCAR, FCER1G, FCGR2A, FCGR3B, FCN1, FGL2, FGR, FLG2, FOLR3, FPR1, FPR2, FRK, FRMPD3, FTH1, FTL, FUCA1, FUCA2, GAA, GALNS, GCA, GDI2, GGH, GHDC, GLA, GLB1, GLIPR1, GM2A, GMFG, GNS, GOLGA7, GPI, GPR84, GRN, GSDMD, GSN, GSTP1, GUSB, GYG1, HBB, HEBP2, HEXB, HGSNAT, HK3, HLA-A, HLA-B, HLA-C, HMGB1, HMOX2, HP, HPSE, HRNR, HSP90AA1, HSP90AB1, HSPA1A, HSPA1B, HSPA6, HSPA8, HUWE1, HVCN1, IDH1, IGF2R, ILF2, IMPDH1, IMPDH2, IQGAP1, IQGAP2, IRAG2, IST1, ITGAL, ITGAM, ITGAV, ITGAX, ITGB2, JUP, KCMF1, KCNAB2, KPNB1, KRT1, LAIR1, LAMP1, LAMP2, LAMTOR1, LAMTOR2, LAMTOR3, LCN2, LGALS3, LILRA3, LILRB2, LILRB3, LPCAT1, LRG1, LRRC7, LTA4H, LTF, LYZ, MAGT1, MAN2B1, MANBA, MAPK1, MAPK14, MCEMP1, MGAM, MGST1, MIF, MLEC, MME, MMP25, MMP8, MMP9, MNDA, MOSPD2, MPO, MS4A3, MVP, NAPRT, NBEAL2, NCKAP1L, NCSTN, NDUFC2, NEU1, NFAM1, NFASC, NFKB1, NHLRC3, NIT2, NME2, NPC2, NRAS, OLFM4, OLR1, ORM1, ORM2, ORMDL3, OSCAR, OSTF1, P2RX1, PA2G4, PADI2, PAFAH1B2, PDAP1, PDXK, PECAM1, PFKL, PGAM1, PGLYRP1, PGM1, PGM2, PGRMC1, PIGR, PKM, PKP1, PLAC8, PLAU, PLAUR, PLD1, PLEKHO2, PNP, PPBP, PPIA, PPIE, PRCP, PRDX4, PRDX6, PRG2, PRG3, PRKCD, PRSS2, PRSS3, PRTN3, PSAP, PSEN1, PSMA2, PSMA5, PSMB1, PSMB7, PSMC2, PSMC3, PSMD1, PSMD11, PSMD12, PSMD13, PSMD14, PSMD2, PSMD3, PSMD6, PSMD7, PTAFR, PTGES2, PTPN6, PTPRB, PTPRC, PTPRJ, PTPRN2, PTX3, PYCARD, PYGB, PYGL, QPCT, QSOX1, RAB10, RAB14, RAB18, RAB24, RAB27A, RAB31, RAB37, RAB3A, RAB3D, RAB44, RAB4B, RAB5B, RAB5C, RAB6A, RAB7A, RAB9B, RAC1, RAP1A, RAP1B, RAP2B, RAP2C, RETN, RHOA, RHOF, RHOG, RNASE2, RNASE3, RNASET2, ROCK1, S100A11, S100A12, S100A7, S100A8, S100A9, S100P, SCAMP1, SDCBP, SELL, SERPINA1, SERPINA3, SERPINB1, SERPINB10, SERPINB12, SERPINB3, SERPINB6, SIGLEC14, SIGLEC5, SIGLEC9, SIRPA, SIRPB1, SLC11A1, SLC15A4, SLC27A2, SLC2A3, SLC2A5, SLC44A2, SLCO4C1, SLPI, SNAP23, SNAP25, SNAP29, SPTAN1, SRP14, STBD1, STING1, STK10, STK11IP, STOM, SURF4, SVIP, SYNGR1, TARM1, TBC1D10C, TCIRG1, TCN1, TICAM2, TIMP2, TLR2, TMBIM1, TMC6, TMEM179B, TMEM63A, TMT1A, TNFAIP6, TNFRSF1B, TOLLIP, TOM1, TRAPPC1, TRPM2, TSPAN14, TTR, TUBB, TUBB4B, TXNDC5, TYROBP, UBR4, UNC13D, VAMP8, VAPA, VAT1, VCL, VCP, VNN1, VPS35L, XRCC5, XRCC6, YPEL5
Column: mmc2.xlsx-1J-Gene_Sets-REACTOME_NEUTROPHIL_DEGRANULATION

Genes (155): ABCA13, ACLY, ACP3, ACTR10, ACTR2, ADA2, AGA, ANXA11, ANXA2, ARG1, ARHGAP45, ARL8A, ARSA, ARSB, ATP11B, ATP6V0C, ATP8A1, AZU1, B4GALT1, BPI, BRI3, BST2, C3, C3AR1, C6orf120, CAP1, CCT2, CCT8, CD63, CD68, CDC50A, CEACAM6, CEACAM8, CKAP4, CMTM6, CPNE1, CPNE3, CPPED1, CREG1, CTSA, CTSC, CTSG, CYB5R3, DDOST, DEFA1, DEFA1B, DEFA3, DEFA4, DNAJC13, DNAJC3, DNAJC5, DPP7, DSN1, DYNC1H1, ELANE, FABP5, FAF2, FPR1, FRK, FTL, FUCA1, FUCA2, GAA, GALNS, GCA, GDI2, GGH, GLA, GLB1, GLIPR1, GM2A, GNS, GRN, GUSB, HEBP2, HEXA, HEXB, HFE, HRNR, IMPDH1, IRAG2, IST1, LAMP1, LAMP2, LAMTOR1, LPCAT1, LYZ, MAGT1, MAN2B1, MANBA, MAPK1, MGST1, MNDA, MPO, NAPRT, NCSTN, NDUFC2, NFAM1, NHLRC3, NPC2, ORM2, PA2G4, PADI2, PIGR, PLAC8, PRCP, PRDX6, PRKCD, PRSS2, PRSS57, PRTN3, PSAP, PSEN1, PSMD1, PTGES2, PYCARD, PYGB, RAB37, RAB3D, RAB44, RAB5C, RAP1B, RETN, RNASE2, RNASE3, RNASET2, S100A7, SDCBP, SERPINA3, SERPINB3, SLCO4C1, SNAP23, SNAP29, STK11IP, STOM, STX3, STX7, STXBP2, SURF4, SYNGR1, TMEM179B, TOLLIP, TOM1, TRAPPC1, TTR, TUBB, TUBB4B, TXNDC5, UNC13D, VAMP7, VAMP8, VAPA, VAT1, VCP, VNN1
Column: mmc2.xlsx-1J-Gene_Sets-GO_AZUROPHIL_GRANULE

Genes (160): ACAA1, ADAM10, ADAM8, ADGRG3, AGPAT2, ALDH3B1, ANO6, ANXA11, ANXA3, AOC1, AP1M1, ARG1, ARMC8, ATP11A, ATP6V1D, ATP8A1, ATP8B4, B2M, BPI, BST1, C3AR1, CAMP, CANT1, CD177, CD33, CD36, CD47, CD53, CD59, CD93, CDC50A, CEACAM1, CEACAM3, CEACAM8, CEP290, CFP, CHI3L1, CHIT1, CHRNB4, CKAP4, CLCN3, CLEC12A, CLEC4D, CLEC5A, CMTM6, CNN2, CRACR2A, CRISP3, CTSD, CTSZ, CXCL1, CYBA, CYBB, CYFIP1, DEFA4, DEGS1, DGAT1, DNAJC5, DNASE1L1, DOCK2, ELANE, ERP44, FCAR, FOLR3, FPR2, FRK, GGH, GHDC, GPR84, GSDMD, HGSNAT, HMOX2, HP, HPSE, HVCN1, ILF2, ITGAL, ITGAM, ITGAV, ITGB2, JUP, KCNAB2, KPNB1, LAIR1, LAMTOR1, LAMTOR2, LAMTOR3, LCN2, LILRA3, LRG1, LRRC7, LTF, LYZ, MCEMP1, MLEC, MMP25, MMP8, MOSPD2, MS4A3, NEU1, NFKB1, NIT2, OLFM4, OLR1, ORM1, ORM2, ORMDL3, OSCAR, P2RX1, PDXK, PGLYRP1, PGRMC1, PLAU, PLAUR, PLD1, PRG3, PTPN6, PTPRB, PTPRJ, PTX3, QPCT, QSOX1, RAB27A, RAB37, RAB44, RAP1A, RAP2B, RETN, SCAMP1, SLC15A4, SLC27A2, SLC2A3, SLC2A5, SLC44A2, SLCO4C1, SLPI, SNAP23, SNAP25, SPTAN1, STK10, STOM, STX3, STX4, STXBP2, STXBP3, TARM1, TCN1, TIMP2, TMBIM1, TMC6, TMEM63A, TNFRSF1B, TOLLIP, TOM1, TRPM2, TSPAN14, UBR4, VAMP1, VAMP8, VCL
Column: mmc2.xlsx-1J-Gene_Sets-GO_SPECIFIC_GRANULE

Genes (164): ADAM10, ADAM8, ADGRE3, ALDOA, ALDOC, ANO6, AP2A2, ARL8A, ARMC8, ASAH1, ATAD3B, ATP11A, ATP6AP2, ATP6V0A1, ATP6V0C, ATP8B4, B2M, CAMP, CANT1, CD177, CD300A, CD33, CD47, CD53, CD55, CD58, CD59, CD93, CDA, CEACAM1, CEACAM8, CFP, CHIT1, CHRNB4, CLEC12A, CLEC4C, CLEC4D, CLEC5A, CNN2, COPB1, CR1, CRISP3, CST3, CSTB, CTSD, CTSH, CTSS, CXCL1, CYBA, CYBB, CYFIP1, CYSTM1, DBNL, DIAPH1, DOK3, DSC1, DSG1, DSP, DYNC1LI1, DYNLL1, ENPP4, FCAR, FCER1G, FLG2, FOLR3, FPR1, FPR2, FRMPD3, FTH1, GAA, GGH, GOLGA7, GPR84, GSDMD, HBB, HGSNAT, HP, IDH1, ILF2, ITGAM, ITGAX, ITGB2, KCNAB2, LAIR1, LAMP1, LAMP2, LAMTOR1, LAMTOR2, LAMTOR3, LGALS3, LILRA3, LILRB2, LRG1, LTA4H, LTF, LYZ, MCEMP1, MGAM, MMP8, MMP9, NBEAL2, NCKAP1L, NFASC, NIT2, NRAS, OLFM4, OLR1, ORM1, OSCAR, PGLYRP1, PGM1, PKP1, PLAU, PLD1, PPBP, PRCP, PRG3, PRSS3, PTAFR, PTPN6, PTPRB, PTPRN2, PTX3, QPCT, QSOX1, RAB14, RAC1, RAP2B, RAP2C, RHOA, SERPINB10, SERPINB12, SERPINB6, SIGLEC14, SIGLEC5, SIRPA, SLC11A1, SLC2A3, SNAP23, SNAP25, SPTAN1, STBD1, STOM, STX7, STXBP2, STXBP3, SVIP, TARM1, TBC1D10C, TCIRG1, TCN1, TIMP2, TMC6, TMEM179B, TMEM63A, TMT1A, TNFAIP6, TRPM2, TSPAN14, UBR4, VAMP1, VAMP8, VPS35L, YPEL5
Column: mmc2.xlsx-1J-Gene_Sets-GO_TERTIARY_GRANULE

Genes (125): ADGRE2, AKIRIN1, ANXA1, BST1, C1QBP, C3AR1, C5AR1, C5AR2, CAMK1D, CCL1, CCL11, CCL13, CCL14, CCL15, CCL16, CCL17, CCL18, CCL19, CCL2, CCL20, CCL21, CCL22, CCL23, CCL24, CCL25, CCL26, CCL3, CCL3L1, CCL3L3, CCL4, CCL5, CCL7, CCL8, CCR7, CD300H, CD74, CKLF, CMKLR1, CSF1, CSF1R, CSF3R, CX3CL1, CXADR, CXCL1, CXCL10, CXCL11, CXCL13, CXCL17, CXCL2, CXCL3, CXCL5, CXCL6, CXCL8, CXCL9, CXCR1, CXCR2, DAPK2, DNM1L, DPEP1, DPP4, DYSF, EDN1, EDN2, EDN3, FCER1G, GBF1, HRH1, IL17RA, IL17RC, IL1B, IL23A, IL34, IL4, ITGA1, ITGA9, ITGB2, JAM3, JAML, KARS1, LBP, LGALS3, MAPK1, MAPK14, MAPK3, MCU, MDK, MOSPD2, MPP1, MSTN, NCKAP1L, PDE4B, PDE4D, PF4, PF4V1, PIK3CD, PIK3CG, PIP5K1C, PLA2G1B, PPBP, PPIB, PREX1, PTK2, RAC1, RAC2, RARRES2, RIPOR2, S100A12, S100A14, S100A7, S100A8, S100A9, SAA1, SCG2, SLIT2, SRP54, SYK, TGFB2, THBS1, THBS4, TIRAP, TRPV4, VAV1, VAV3, XCL1, XCL2
Column: mmc2.xlsx-1J-Gene_Sets-GO_GRANULOCYTE_CHEMOTAXIS

Genes (36): BTK, CD14, CD300A, CD300LF, CD36, HSPD1, IRAK1, IRAK2, IRAK3, IRAK4, IRF1, IRF7, LY96, MAP3K1, MAP3K7, MYD88, REG3G, RPS27A, TAB1, TAB2, TAB3, TIRAP, TLR1, TLR10, TLR2, TLR4, TLR5, TLR6, TLR7, TLR8, TLR9, TNIP1, TRAF6, UBA52, UBB, UBC
Column: mmc2.xlsx-1J-Gene_Sets-GO_MYD88_DEPENDENT_TOLL_LIKE_RECEPTOR_SIGNALING_PATHWAY

Genes (208): ABCA1, ABCC2, ABL1, ACOD1, ADAM9, ADAMTS13, AICDA, AKAP8, AKT1, ANKRD1, ARG1, ASS1, AXL, BCL10, BCR, BMP6, BPI, CACTIN, CAPN2, CARD16, CARD8, CASP1, CCL2, CCL3, CCL5, CCR5, CD14, CD180, CD274, CD36, CD40, CD55, CD6, CD68, CD80, CD86, CDC73, CDK19, CDK4, CEBPB, CEBPE, CHMP5, CMPK2, CSF2, CSF3, CTR9, CTSG, CX3CL1, CX3CR1, CXCL1, CXCL10, CXCL11, CXCL13, CXCL2, CXCL3, CXCL5, CXCL6, CXCL8, CXCL9, CYRIB, DAB2IP, DEFA1, DEFA1B, DEFA3, DEFA4, DEFA5, DEFA6, DEFB114, DEFB124, EDNRB, FCGR2B, FZD5, GFI1, GHSR, GSTP1, HAMP, HAVCR2, HCK, HDAC5, HMGB1, HMGB2, HSF1, ICAM1, IL10, IL12A, IL12B, IL18, IL1A, IL1B, IL24, IL36A, IL36B, IL36G, IL36RN, IL37, IL38, IL6, IRAK1, IRAK2, IRF3, IRF8, IRGM, KLRC4-KLRK1, KLRK1, KMO, LACRT, LBP, LCN2, LDOC1, LILRA2, LILRB1, LILRB2, LITAF, LTF, LY86, LY96, LYN, MALT1, MAPK1, MAPK14, MAPK3, MAPK8, MEF2C, MIF, MRC1, MTDH, MYD88, NFKB1, NFKBIA, NFKBIB, NFKBIL1, NLRP3, NLRP7, NOD2, NOS2, NOS3, NR1D1, NR1H3, NR1H4, NUGGC, PABPN1, PAF1, PDCD1LG2, PDCD4, PDE4B, PDE4D, PF4, PF4V1, PLAA, PLSCR3, PLSCR4, PPARD, PPARGC1A, PPBP, PRDX2, PRKCA, PRKCE, PRPF8, PTAFR, PTPN22, PYCARD, RARA, RELA, RHOA, RIPK2, SASH1, SBNO2, SCARB1, SCIMP, SELENOS, SERPINE1, SGMS1, SHPK, SIGIRR, SIRPA, SIRT2, SPON2, SRC, STAP1, STAR, TBXA2R, TFPI, TGFB1, TICAM1, TICAM2, TIRAP, TLR1, TLR2, TLR4, TLR6, TNF, TNFAIP3, TNFRSF1B, TNFSF4, TNIP2, TNIP3, TRAF6, TREM2, TRIB1, TRIM41, TRIM5, TSPO, UPF1, VIM, WNT5A, XBP1, ZC3H12A, ZFP36
Column: mmc2.xlsx-1J-Gene_Sets-GO_CELLULAR_RESPONSE_TO_MOLECULE_OF_BACTERIAL_ORIGIN

Genes (372): ACSL3, ACTR10, ACTR1A, AMN, ANK1, ANK2, ANK3, ANKFY1, ANKRD28, AP1AR, AP1G1, AP1G2, AP2A1, AP3D1, AP4M1, ARCN1, AREG, ARF1, ARF3, ARF4, ARF5, ARFGAP1, ARFGAP2, ARFGAP3, ARFGEF2, ARFRP1, ARL1, ARL3, ATP9A, ATP9B, BBS1, BBS2, BCAP29, BCAP31, BET1, BET1L, BGLAP, BICD2, BLZF1, BNIP1, CAPZA1, CAPZA2, CAPZA3, CAPZB, CCDC22, CCDC91, CCDC93, CD55, CD59, CENPE, CEP19, CLN3, CNIH1, CNIH2, CNIH3, CNIH4, CNST, COG1, COG2, COG3, COG4, COG5, COG6, COG7, COG8, COL7A1, COMMD1, COPA, COPB1, COPB2, COPE, COPG1, COPG2, COPZ1, COPZ2, CORO7, CREB3L2, CRYZL2P-SEC16B, CSK, CSNK1D, CTAGE1, CTAGE15, CTAGE4, CTAGE6, CTAGE8, CTAGE9, CTSC, CTSZ, CUL3, CUX1, CUX2, CYTH3, DCTN1, DCTN2, DCTN3, DCTN4, DCTN5, DCTN6, DDI2, DNAJC28, DNM2, DOP1A, DOP1B, DYNC1H1, DYNC1I1, DYNC1I2, DYNC1LI1, DYNC1LI2, DYNLL1, DYNLL2, EHD3, EPS15, ERGIC1, ERGIC2, ERGIC3, EXOC1, EXOC1L, EXOC2, EXOC4, EXOC5, EXOC6, EXOC6B, EXOC8, F10, F2, F5, F7, F8, F9, FOLR1, GABARAPL2, GAK, GAS1, GAS6, GBF1, GCC2, GGA1, GGA2, GGA3, GOLGA2, GOLGA3, GOLGA4, GOLGA5, GOLGA7, GOLGB1, GOLPH3, GOLPH3L, GOLT1A, GOPC, GORASP1, GOSR1, GOSR2, GRIA1, HTT, HYOU1, IER3IP1, INS, INSIG1, KDELR1, KDELR2, KDELR3, KIF11, KIF13A, KIF15, KIF16B, KIF18A, KIF1C, KIF22, KIF23, KIF26A, KIF2A, KIF2B, KIF2C, KIF3A, KIF3B, KIF3C, KIF4A, KIF4B, KIF5A, KIFAP3, KLC1, KLC2, KLHL12, KLHL20, KRT18, LAMP1, LLGL1, LMAN1, LMAN1L, LMAN2, LMAN2L, LMF1, LRRK2, LYPLA1, MACF1, MAPK15, MCFD2, MIA2, MIA3, MON2, MPPE1, MYO18A, MYO1B, MYO5A, NAPA, NAPG, NBAS, NKD2, NRBP1, NRBP2, NSF, NUMA1, OPTN, OSBPL5, PDCD6, PEF1, PGAP1, PHAF1, PICK1, PITPNB, PKDCC, PLPP3, PPP6C, PPP6R1, PPP6R3, PREB, PREPL, PRKCI, PRKD1, PROC, PROS1, PROZ, RAB10, RAB13, RAB14, RAB1A, RAB1B, RAB26, RAB31, RAB33B, RAB34, RAB41, RAB6A, RAB6B, RAB6C, RAB6D, RAB7B, RAB8A, RAB8B, RABEP1, RABIF, RACGAP1, RACK1, RANGRF, RBSN, RER1, RINT1, RNF139, RNF215, RP2, SAR1A, SAR1B, SCAMP1, SCAMP2, SCAMP3, SCAP, SCFD1, SCYL1, SEC13, SEC16A, SEC16B, SEC22A, SEC22B, SEC22C, SEC23A, SEC23B, SEC23IP, SEC24A, SEC24B, SEC24C, SEC24D, SEC31A, SEC31B, SERPINA1, SGSM2, SLC10A7, SNAP23, SNX1, SNX12, SNX2, SNX3, SNX8, SORCS1, SORL1, SORT1, SPAST, SPIRE1, SPIRE2, SPTA1, SPTAN1, SPTB, SPTBN1, SPTBN2, SPTBN4, SPTBN5, STEAP2, STX17, STX18, STX4, STX5, STX6, STXBP6, SURF4, SYS1, TAPBP, TBC1D14, TBC1D20, TEX261, TFG, TGFA, TICAM2, TMED1, TMED10, TMED2, TMED3, TMED4, TMED5, TMED6, TMED7, TMED9, TMEM115, TRAPPC1, TRAPPC10, TRAPPC11, TRAPPC12, TRAPPC2, TRAPPC2B, TRAPPC2L, TRAPPC3, TRAPPC3L, TRAPPC4, TRAPPC5, TRAPPC6A, TRAPPC6B, TRAPPC8, TRAPPC9, USE1, USO1, UVRAG, VAMP2, VAMP3, VAMP5, VAMP7, VAMP8, VAPA, VAPB, VCP, VPS13A, VPS13C, VPS35L, VPS51, VPS52, VPS54, VTI1A, VTI1B, WHAMM, WIPI1, YIF1A, YIF1B, YIPF5, YKT6, ZW10
Column: mmc2.xlsx-1J-Gene_Sets-GO_GOLGI_VESICLE_TRANSPORT

Genes (88): A1BG, AZU1, BEX1, C12orf57, CCDC85B, CDT1, CLEC11A, CPSF1, CRIP1, CRIP2, CTSG, DEFA1B, DEFA4, DUS1L, EEIG1, EIF3B, ELANE, FBL, H1-10, H4C3, HELLS, HRAS, KHSRP, MAL, MAP4K1, MBD3, MT-ND6, MYL9, MZT2A, MZT2B, NOP53, NPDC1, NRGN, PIEZO1, PKMYT1, POLR2L, POLRMT, PPP1R14B, PRSS57, PRTN3, RABL6, RGCC, RNF220, RPL13, RPL13A, RPL18, RPL21, RPL23A, RPL27A, RPL34, RPL35A, RPL36, RPL36A, RPL37A, RPL38, RPL39, RPL4, RPL5, RPLP0, RPLP1, RPLP2, RPS10, RPS12, RPS14, RPS19, RPS2, RPS21, RPS23, RPS27, RPS27A, RPS28, RPS29, RPS8, RPSA, RRM2, SLC2A4RG, SPNS3, SRM, SSBP4, STMN3, STUB1, TAMALIN, TMEM160, TRAPPC6A, TSR3, TXNL4A, VEGFB, ZNF395
Column: mmc2.xlsx-1J-Gene_Sets-NMF1_score

Genes (47): BASP1, BCL3, BRI3, CCDC88B, CEBPB, CHMP4B, CIC, CKAP4, DOT1L, EFHD2, ERF, F8A1, FOSB, GNB2, GRINA, IL4R, JUND, KCNK7, KLF16, KLF2, LOXL1, MAPKAPK2, METRNL, MIDN, MMP25, MROH6, NFKB2, PANX2, PI3, PIM3, PLIN5, PNRC1, PPP2R3B, PRR33, PSD, RAC1, SAP30L, SIPA1, SLC15A3, SLC51A, TAF10, TNIP1, TOMM40L, UBALD2, UPB1, UPP1, VPS9D1
Column: mmc2.xlsx-1J-Gene_Sets-NMF2_score

Genes (86): AIM2, AMN1, APOBEC3A, ARRDC3, BATF2, BLZF1, C1GALT1, C3AR1, CASP1, CASP4, CASP5, CCR1, CD274, CHMP5, CLEC4D, CYSLTR1, DAPP1, DDX60L, DHRS9, DRC8, DTX3L, EIF2AK2, EPSTI1, ETV7, EVI2A, FBXO6, FCGR3A, FCGR3B, FPR2, GALM, GBP1, GBP3, GIMAP4, IFI16, IFIT1, IFIT2, IFIT3, IFIT5, JUP, KPNB1, LAP3, MAP2K6, MOB3C, MX2, NMI, NRBF2, NSMAF, NT5C3A, OAS1, OASL, PARP11, PARP9, PHF11, PLSCR1, PNPT1, RNASEL, SAMD9, SAMD9L, SEPTIN4, SHISA5, SIGLEC5, SLC40A1, SLFN5, SP100, STAP1, TASL, TDRD7, TMEM123, TMEM140, TMEM252, TMEM60, TNFAIP6, TNFSF10, TNFSF13B, TOR1B, TRAFD1, TRIM21, TRIM22, TRIM38, TRIM5, TRIM6, TRIM69, UBE2L6, WSB1, XAF1, ZNF684
Column: mmc2.xlsx-1J-Gene_Sets-NMF3_score

Genes (85): ABCA13, AHR, ALAS2, ALDH1A1, ALDH1A2, ANXA1, ATP6AP2, BPI, BZW1, CA1, CALU, CAMP, CANX, CAVIN2, CCN3, CD24, CD36, CEACAM6, CEACAM8, CHIT1, CHRAC1, CLINT1, COL17A1, COMMD10, COPS2, CPVL, CRISP3, CRTAP, CSDE1, CXCL8, CYBB, EIF4B, EMB, F13A1, FBXO5, FECH, FHL1, G6PD, GGH, GPR183, HBD, HBS1L, HSPA13, HYAL3, INSIG1, ISCA1, ITGB1, JUN, KPNA2, LTF, LYZ, MAPK6, MMP8, MOAP1, MPO, MS4A3, NAGA, NCOA4, NMD3, OLFM4, OLR1, OSBP2, PCOLCE2, PLIN2, PNPLA8, PPBP, PPP2CA, RBM15, RPS6KA5, SELENBP1, SGK1, SNCA, SRP72, STRADB, TAF9, TCN1, TIMM10B, TMED2, TNKS, TREML1, TUBB1, TXNRD1, UBQLN1, ZBTB1, ZBTB11
Column: mmc2.xlsx-1J-Gene_Sets-NMF4_score

Genes (85): AGFG1, ALPL, APMAP, ARG1, ARHGEF40, B3GNT5, CBS, CD177, CD55, CDC123, CNTNAP3, CNTNAP3C, CXCL16, CYP1B1, CYSTM1, DAAM2, DSC2, ECHDC3, ERLIN1, ETS2, FKBP5, GADD45A, GAS7, GCA, GK3, GNG10, GPR84, GRB10, GYG1, HPGD, HS3ST3B1, IDI1, IFNGR1, IL18R1, IL18RAP, IL1R1, IL1R2, IL1RAP, IRAK3, KLF7, KLHL2, LPCAT3, LRG1, LRRC70, MCEMP1, MPP1, MPZL1, MYO7B, NECAB1, NIBAN1, NQO2, NSUN7, OAT, OLAH, PFKFB2, PGK1, PGS1, PLB1, PLIN4, POR, PPP1CB, PRKDC, PYGL, RAB36, RABGEF1, RELL1, RFX2, S100A12, SAMSN1, SLC11A1, SLC8A1, SMPDL3A, ST6GALNAC3, SULT1B1, TAS2R40, TBC1D14, THBD, THBS1, TOB1, TSPAN2, TUBA4A, VAPA, VSIG4, ZDHHC20, ZNF254
Column: mmc2.xlsx-1J-Gene_Sets-NMF5_score

Genes (78): AGRN, APOL6, BST2, CD2AP, CMPK2, CMTR1, DDX60, DHX58, EXOC3L1, GBP4, GTPBP2, GZMB, GZMH, GZMM, HELZ2, HERC5, HERC6, IFI27, IFI35, IFI44, IFI44L, IFI6, IFIH1, IFITM3, IRF7, ISG15, ISG20, KIAA1958, KLHDC8B, LAG3, LAMP3, LGALS3BP, LGALS9, LY6E, MOV10, MT2A, MX1, MYOM2, NTNG2, OAS2, OAS3, OTOF, PARP10, PARP12, PARP14, PLAAT4, PML, PPM1K, PRF1, PTGDS, PTPRCAP, RIGI, RNF213, RSAD2, RTP4, SAMD4A, SCO2, SERPING1, SH2D2A, SIGLEC1, SLC27A3, SMTNL1, SOCS1, SP140, SPATS2L, SPON2, STAT2, TBX21, TIMM10, TMEM268, TREX1, TRIM56, USP18, VAMP5, ZBP1, ZCCHC2, ZNF28, ZNF496
Column: mmc2.xlsx-1J-Gene_Sets-NMF6_score

Genes (110): ACER3, AGFG1, AHSP, AIM2, AKR1C1, AKR1C2, ALAS2, ANKRD22, ARG1, ARID5B, ASPH, ATP6V1C1, ATP9A, BATF, BCAT1, CD177, CD44, CDK5RAP2, CDKN2C, CLEC4D, CLU, CNIH4, CYP1B1, ECHDC3, EMILIN2, EPB42, ETS2, EXOSC4, EXT1, FAM20A, FAM89A, FKBP5, FOXC1, GADD45A, GALNT14, GCH1, GPR84, GRB10, GYG1, HBD, HBG1, HBG2, HLTF, HP, HPGD, HS3ST3B1, IL18R1, IPO11, IRAK3, ITGA7, ITGB3, KCNE1, KLF9, KLHL2, LAIR1, LCN2, LHX4, MACF1, MAOA, MAP2K6, MAP3K20, MAST4, MCEMP1, MMP8, MS4A4A, MTHFD2, MTRR, MXRA7, MYO10, NAIP, NLRC4, OLAH, OPLAH, PAG1, PDGFC, PECR, PFKFB2, PHLDA1, PIWIL4, PKM, PLAC8, PXYLP1, RPH3A, RPL31, RSPH9, SAMSN1, SEL1L3, SLC26A11, SLC26A6, SLC26A8, SLC4A1, SLC51A, SMARCD3, SMN1, SMPDL3A, SNX3, SORT1, SPTSSA, STOM, TBC1D8, TDRD9, TLR5, TMT1B, TOMM40L, TP53I3, TRPM2, VNN1, VWA5A, ZDHHC19, ZDHHC20
Column: mmc2.xlsx-1J-Gene_Sets-ARDS_UP_score

Genes (67): ABTB3, ADAM28, ADGRG5, AGAP6, ARRB1, ASRGL1, BACE2, CASS4, CCR3, CFD, CHI3L1, CLCN4, CRACDL, CSF1R, CXCL8, CYB561, DYRK2, EFHC1, ERCC1, ESYT1, EVL, FCER1A, FCMR, FLVCR1, GALNT6, GPR162, GPR183, GPX3, HLA-DMB, HLA-DPA1, HLA-DPB1, HLA-DQA1, HLA-DRA, HLA-DRB1, HLA-DRB3, HSH2D, HVCN1, IKZF2, IL5RA, ITGA4, LGALS12, MAP7, MEF2C, MPEG1, NFATC2, NHS, P2RY10, P2RY2, PLEKHO1, PMAIP1, PMP22, PRSS33, RABGAP1L, RIPK4, RPGRIP1, RPS6KA5, SDC2, SMPD3, SORD, SPINT1, SPNS3, TGM3, TIGD3, TMCC1, TSPAN13, ZMYND11, ZSCAN18
Column: mmc2.xlsx-1J-Gene_Sets-ARDS_DOWN_score

Genes (93): ACSL1, ADAM19, ADD3, AGFG1, APMAP, ARG1, ATM, ATP11B, BMX, C19orf38, C1orf162, CALM1, CAP1, CDA, CKAP4, CLC, CLEC12A, CLEC4D, CRISP3, CRISPLD2, CTDP1, CTDSP1, DBNL, DHCR7, DOK3, EIF4G2, FBXW2, FCN1, FKBP9, FOSL1, GYG1, HBB, HIPK2, HK3, HMGB2, ID3, IL18RAP, IL1R2, KIF1B, LAMTOR5, MAEA, MANSC1, MAP3K5, MAST3, MMP9, MYL6, NR4A3, OSBPL9, PADI2, PADI4, PELO, PFKFB2, PGD, PGLYRP1, PINK1, PLBD1, PPP2R5A, PRKAR2A, PRNP, PSTPIP2, RAB27A, RBL2, RBP7, RFLNB, RGL4, ROCK1, RSBN1, S100A12, S100A4, S100A6, S100A8, S100A9, S100P, SBNO2, SDF2, SEPTIN9, SLC36A4, SORT1, STK17B, STK38, STK38L, SYNE2, SYTL3, TFDP1, TLE3, TMCC3, TSPO, TUBA4A, TUBB4B, VIM, VNN1, WASF2, YWHAB
Column: mmc2.xlsx-1J-Gene_Sets-HTNEUTRO1_z

Paper: PMC9510054 (part 1 of 4)
